Paper: PMC7912380
Gene lists read by software from the paper's tables and supplementary files (Rummagene). Names were converted to human gene symbols, whatever the organism studied; row order is not kept.

Column: nutrients-13-00355.nxml--Gene
Genes (14): PPM1K, DHCR7, CRY1, GCKR, IRS1, ADIPOQ, BCL2A1, LEPR, GIPR, CLOCK, PCSK7, APOA5, TCF7L2, MTNR1B
